Paper: PMC4688896
Gene lists read by software from the paper's tables and supplementary files (Rummagene). Names were converted to human gene symbols, whatever the organism studied; row order is not kept.

Column: v1.xml-Table_1-Target
Genes (8): AGAP2 CNR1 CPEB1 HOMER1 MAP2K1 MMP9 RPS6KB1 TSC2
